Gene lists read by software from the paper's tables and supplementary files (Rummagene). Names were converted to human gene symbols, whatever the organism studied; row order is not kept.

Genes (21): ISG20, IL15, EIF2AK2, IL17A, CXCL10, CD68, MX1, MMP9, IFIT1, TNFSF13B, CD8A, OAS1, IFI6, IL2, CXCL13, NCAM1, IRF7, TNF, PTGS2, CLEC4C, NAMPT
Column: 12974_2015_Article_353.nxml--Gene
Caption: analysis on PBMC gene expression data allowed to identify four factors that altogether explained **6**  Factor loadings on PBMC gene expression dataMxAUsp18PKRIFI6OAS1BAFFCXCL10IRF7IFIT1IL-15CD56PerforinMHC class IINAMPTCD20IL-1βIFN-αR1NKp46CXCL13ISG20TNFCD68MMP-9CD8IL-17ABDCA-2FoxP3COX-2p40IL-2iNOSGranzyme B

Genes (5): NAMPT, CD68, CD4, OAS1, PTGS2
Column: 12974_2015_Article_353.nxml--Genes

Paper: PMC4501166
